Paper: PMC7553240
Gene lists read by software from the paper's tables and supplementary files (Rummagene). Names were converted to human gene symbols, whatever the organism studied; row order is not kept.

Column: NIHMS1629508-supplement-7.xlsx-12_month_-_control-Target-FANTOM5
Caption: found that several DMRs in the control- or rotenone-fed cohorts overlapped with mapped enhancers (**Table S6**)
Genes (11): GPR26, MYOF, NXNL2, TRIB1, PHLDA1, USP31, PLSCR1, KYNU, AQP1, AQP3, ADGRL3

Column: NIHMS1629508-supplement-7.xlsx-18_month_-_rotenone-Target-FANTOM5
Caption: found that several DMRs in the control- or rotenone-fed cohorts overlapped with mapped enhancers (**Table S6**)
Genes (10): HIVEP2, JARID2, TET2, CTSH, SMURF2, ARRDC3, PLSCR1, ADGRL3, BAG3, MARCKS
